Gene lists read by software from the paper's tables and supplementary files (Rummagene). Names were converted to human gene symbols, whatever the organism studied; row order is not kept.

Genes (9): RPS10, RPS15, RPS18, RPS21, RPS23, RPS25, RPS26, RPS27L, RPS3A
Column: genes-12-01861.nxml--Proteins
Caption: betweenness, closeness centrality, and network degree of the top 20 proteins are shown in **Table 3**  Degree of node from protein-protein interaction networkRPLP2RPL23ARPL23RPS27ARPS8CDC20TOP2AEEF2DLGAP5CCNB2

Genes (10): CCNB2, CDC20, DLGAP5, EEF2, RPL23, RPL23A, RPLP2, RPS27A, RPS8, TOP2A
Column: genes-12-01861.nxml--Proteins_1

Paper: PMC8701943
